Paper: PMC9178395 (part 2 of 2)
Gene lists read by software from the paper's tables and supplementary files (Rummagene). Names were converted to human gene symbols, whatever the organism studied; row order is not kept.

Column: CTM2-12-e885-s004.xlsx-Control_CSF_samples-Table_S3_List_of_genes_specific_to_the_states_of_unsupervised_trajectory_of_monocytes_macrophage_in_Control_CSF_samples
Caption: of transitions from pro‐inflammatory monocytes to M2‐subtype macrophages showing anti‐inflammatory signatures (Figure 2A,B, Table **S3**)  Supporting Material  Click here for additional data file
Genes (103): MACROH2A1, RGS18, RPL28, CDA, GLIPR2, LSM6, LSP1, CKLF, METTL9, MS4A6A, ATP5F1E, FCER1A, MPEG1, SAMHD1, ANXA2, C19orf38, CSTA, ADA2, LY6E, FCN1, CTSS, ICAM3, RPS24, CSF3R, LAMTOR4, LYST, MT-CO2, S100A8, CCR2, LGALS2, CD52, ATP5MJ, S100A6, CLEC12A, CD37, LST1, ABRACL, TIMP1, RPL35A, MGST1, GSTP1, AP1S2, A1BG, S100A10, GLRX, ASGR1, CLEC4E, PLP2, GCA, CLEC4A, NRG1, RPL6, CD36, STMP1, VIM, CDC42EP3, POLE4, TYROBP, CACNA2D3, APRT, ZBED11, SNX10, SH3BGRL3, PCBP1, CD48, CD300E, GAPT, TSPO, VCAN, NCF2, SPN, SMCO4, CD44, LYZ, CFP, S100A9, BST1, CLEC10A, DUSP6, S100A4, LGALS1, CAMK1, RCBTB2, TKT, ERP29, ATP5MC2, ZFP36L2, SERPINA1, TNFSF10, NRGN, PPDPF, CATSPER1, TXNIP, CARD16, MNDA, S100A12, SERP1, JAML, LGALS3, PID1, TXN, RBP7, NCF1

Column: CTM2-12-e885-s004.xlsx-Control_CSF_samples-Unnamed_7
Caption: of transitions from pro‐inflammatory monocytes to M2‐subtype macrophages showing anti‐inflammatory signatures (Figure 2A,B, Table **S3**)  Supporting Material  Click here for additional data file
Genes (60): NCF1, VIM, HMGB2, CX3CR1, KLF2, CYTIP, OAS1, FCGBP, S100A11, FCER1G, RHOA, TUBA1A, LTA4H, RHOC, PKIB, FGR, C1QB, S100A4, FCGR3A, SERPINF1, CELF2, TMEM154, S100A10, BTK, LGALS1, SAMD9L, TSC22D3, CD84, CD55, SLC11A1, COMMD3, DOK2, RHOB, C1QC, TYMP, SH3BGRL3, RASGRP2, CEBPA, ARPC1B, SLC43A2, ABI3, FTH1, S100A6, MYO1G, CALHM2, TBL1XR1, LIMD2, ITGAM, TSPAN4, ROCK1, CD7, SMIM7, SERPINB1, LRRFIP1, EMP3, C1QA, PLBD1, TMSB10, TNFRSF1B, ENHO

Column: CTM2-12-e885-s004.xlsx-Control_CSF_samples-Unnamed_21
Caption: of transitions from pro‐inflammatory monocytes to M2‐subtype macrophages showing anti‐inflammatory signatures (Figure 2A,B, Table **S3**)  Supporting Material  Click here for additional data file
Genes (439): SENP6, SCARB2, RB1, IFRD1, LIPA, STX11, ARHGAP5, SPAG9, N4BP2L2, FPR1, USP53, CCL4, SRGAP2B, HERPUD1, NR4A1, APOC2, CALM1, EPB41L2, DDIT4, CEBPB, H4C3, SON, ADAP2, ATP6V0B, TLN1, RNASET2, PLEK, ARHGAP6, LPAR5, TPM4, KIF5B, GPX3, CDV3, SFPQ, SWAP70, SYTL3, CREM, PADI2, CCNL1, QKI, B4GALT1, GLUL, TNFRSF1A, PRDM1, APMAP, MT-ND2, IQGAP1, MT-CO3, CD81, PDE4B, OTUD1, FRMD4A, MT2A, KMT2E, IER2, CD83, PLTP, AMD1, SRGN, PICALM, SBDS, ARHGAP24, VMP1, UBE2F, ANKRD37, SESN1, BBX, CTTNBP2NL, CDKN1A, THEMIS2, GOLGA4, CYTH1, PFDN1, SLC2A5, NR1H2, SLC11A1, MT-CO1, CACUL1, CCDC50, CSF1R, PJA2, ITSN2, PSAP, ARRB2, GPR183, PLSCR1, LILRB4, NKTR, SCAF11, RAB31, CELF2, GPR155, RBMS1, SYNGR2, SLC2A3, FKBP2, ERGIC1, FOLR2, SRGAP2C, ATP1B3, EGFL7, AAK1, TCF4, MGLL, TRAM1, TPD52L2, SMAP2, GRINA, GCC2, CSF2RA, ATP6V0A1, SF1, C3AR1, CLN8, RNF13, SRSF5, SLC43A2, EIF5, DDX5, ATP2B1, CSNK1D, ABI3, PABPN1, SNX6, PNRC1, C5AR1, MTUS1, PRNP, MEF2C, MAF, CXCL8, SLCO2B1, STAB1, LAPTM4A, CD84, TMEM70, CEBPD, GABARAPL1, AKAP13, SRSF7, C1QA, POLR2J3, BMP2K, C6orf62, ZNF331, SOD2, TNFRSF1B, CELF1, CLTC, NABP1, CTSL, NRROS, MT-ATP6, HLA-DRB5, PHF20, ANKRD11, MARCO, ZNF292, CFLAR, RND3, TREM2, PLXND1, STX4, IER3, MAP3K8, ARID4B, CYTIP, C3, ATM, MBP, TRA2B, REL, RNMT, LAIR1, MRC1, SELENOS, SOCS3, BTG1, OSM, ARL6IP1, LRP1, SLA, FOSL2, TYMP, SLC1A3, WIPI1, ST6GAL1, CD63, WASF2, F13A1, SNX9, SPRY2, RRBP1, EVL, CD99, TTYH3, MACF1, BCLAF1, CXADR, ELF1, RGS1, CXCR4, PCM1, METRNL, SCIN, ITPR2, ZFP36L2, SPP1, HSP90AA1, KLF2, XBP1, SERINC3, EPS8, ARID5A, CXCL16, DDX24, SELPLG, FNDC3A, SRRM2, SAT1, SDC3, MYO9B, SGK1, TGIF1, CTSZ, CH25H, LMBR1L, GADD45B, SFT2D2, RIN2, HSP90B1, MT-ND5, PLXDC2, CHMP1B, CYTH4, LYVE1, TIMP2, UNC93B1, HELZ, HLA-DMB, CCL4L2, MS4A7, GRB2, ZNF503, DDAH2, PLEKHO1, OTULINL, ST3GAL1, IL10RA, GPR34, HIF1A, ZFHX3, FCGBP, PNRC2, ZFP36L1, RUNX1, BAZ1A, NINJ1, EZR, SAMSN1, CXCL12, EGR3, BAG1, CCL3L3, MGAT1, ABCA1, PRRC2C, SARAF, CMTM6, ARID5B, ERICH1, POGZ, AKAP9, STOM, TSC22D3, SMIM3, OLR1, CCNH, PCSK7, FCGR3A, NFKBIZ, KLF6, SEC14L1, BTG3, MAT2A, NR4A2, TMIGD3, RBM39, TFRC, CD74, HBEGF, PTPRE, APOE, SLC4A7, CD59, MOB1A, BNIP3L, MT-CYB, HNRNPDL, FCGR2A, SELENOP, CREBL2, ENG, SOCS6, STK4, MT-CO2, MCL1, PTP4A2, GYPC, CREBRF, RNF149, CCL3, IRS2, MS4A4A, JUNB, H3-3B, FTH1, CD14, FCER1G, GAS6, MT-ND3, ARGLU1, HLA-A, ZFP36, EPB41L3, ASAH1, TACC1, APOC1, LGMN, DDX3X, STAT3, H1-0, SRSF2, SRGAP2, TMUB2, MSR1, ADAM28, MTSS1, RGS2, DST, NR4A3, MT1E, PER1, EPS15, AVPI1, DAB2, ITSN1, JUN, PPP1R15A, GNA13, CD69, DDIT3, LIMS1, DUSP1, SERINC1, FAM133B, SH2B3, MT-ND1, SHMT1, RNF213, ARHGAP22, JUND, NAMPT, TMBIM6, ZEB2, NFKBID, A2M, SERPINB6, ACSL1, MKNK1, TRIB1, SLC16A3, EGR2, ROCK1, HAVCR2, RNASE1, RBM25, LRRFIP1, ARRDC3, DNAJB6, ITM2B, RAMP1, NFIC, WSB1, ETS2, CD68, BTG2, ANKH, SYAP1, OFD1, RAB20, FGD4, HECTD1, MFSD1, SEC62, PLAUR, C1QC, C1QB, MT1X, GNB1, CHD2, MT-ND4, KLF3, KTN1, FOXO3, LPCAT2, SRGAP1, SELENOK, ANKRD44, IL10, FUS, STAG2, TNF, RHBDF2, AXL, TMEM106A, BCAT1, TMEM150A, EGR1, CTSB, PMAIP1, FOS, CTSD, RHOB, ORMDL1, ATP1B1, PLD3, VMO1, RTN4, KMT2A, ARL4A, IL1B, BHLHE41, HLA-E, MTCH1, MARCKS, ANKRD12, INPP5D, HGSNAT

Column: CTM2-12-e885-s004.xlsx-Control_CSF_samples-Unnamed_28
Caption: of transitions from pro‐inflammatory monocytes to M2‐subtype macrophages showing anti‐inflammatory signatures (Figure 2A,B, Table **S3**)  Supporting Material  Click here for additional data file
Genes (88): RPSA, GPX1, RPL7A, RPLP2, AIF1, EEF1A1, RPS3A, RPL9, BTF3, RPS15, NACA, RPL37A, RPS8, TOMM7, APOC1, RPS27, RPL27, RPL24, RPS16, RPL10A, ATP5F1E, RPL39, RPL8, RPL35A, RPL29, RPS20, RPS23, RPS18, RPS24, RPS5, RPL38, RPL32, UBA52, RPS14, RPL41, RPL34, RPS10, RPL19, RPS6, RPL12, RPL23, PFDN5, RPS12, RPL4, RPL14, RPL23A, RPS25, EEF1B2, RPS4X, RPS7, UQCRB, RPL13, RPL30, RPL18, RPL26, RPL18A, RPL36, RPL5, RPS3, RPL37, TPT1, RPS17, RPLP1, RPL17, RPL10, RPL35, RPS29, RGS10, RPL15, RPL36A, RPL22, FAU, RPL11, RPL7, RPL13A, RPL21, RPS15A, RPL27A, RACK1, COX7C, RPS11, EEF1D, RPL31, RPL3, RPS13, RPL6, RPLP0, RPS27A

Column: CTM2-12-e885-s004.xlsx-Control_CSF_samples-Unnamed_35
Caption: of transitions from pro‐inflammatory monocytes to M2‐subtype macrophages showing anti‐inflammatory signatures (Figure 2A,B, Table **S3**)  Supporting Material  Click here for additional data file
Genes (150): VCAN, GAPT, GSTP1, ICAM3, RPL18A, LGALS2, RPL5, RPL27, RPL19, RPLP1, NRGN, UBA52, RPL6, RPS15, C19orf38, A1BG, RPL22, COMMD6, NBEAL1, GLRX, HLA-DPB1, RPL36A, RPS3A, RPL4, TXNIP, APRT, RPL35A, EIF3K, EIF3E, S100A10, RPS6, PLP2, S100A9, RPL3, RPL13A, CD44, RPL21, RPL37, NACA, TYROBP, SERPINA1, RPS25, RPS15A, CD36, RPL28, SERP1, RPS9, EIF3H, CLEC4A, RPS2, CD300E, RPL30, LAMTOR4, ANXA2, RPS19, MNDA, RPL13, RPS18, ARPC3, LSP1, S100A6, TXN, RPS3, RPL24, SLC25A6, RPL32, LTA4H, RPS5, FCER1A, RPSA, CSTA, LYZ, AP1S2, RPL39, RPL10, CATSPER1, CD52, CLEC4E, RPL12, FCN1, RPL38, RPS27, LGALS3, RPL9, ATP5F1E, LGALS1, CACNA2D3, BST1, PPA1, MGST1, CLEC10A, COX7C, COX4I1, RPLP0, JAML, CCR2, PID1, RPL15, S100A4, PFDN5, ASGR1, ATP5MJ, SH3BGRL3, RPL8, PPDPF, CST3, CTSS, RPS27A, EEF1A1, TKT, CKLF, ATP5MG, RPS17, MPEG1, S100A8, RPS24, RPS12, RPS28, RPS14, TUBA1B, TSPO, RPL29, BTF3, RACK1, RPL26, RPL27A, MACROH2A1, RPS4X, CARD16, S100A12, CLEC12A, LST1, VIM, RPL18, RPS8, CD37, RPL34, ATP5MC2, RPL11, RPLP2, RPL23A, FXYD5, CDA, RPL10A, EEF1D, RPS7, RPS13, CD48, RPL41, RPL7

Column: CTM2-12-e885-s004.xlsx-Control_CSF_samples-Unnamed_42
Caption: of transitions from pro‐inflammatory monocytes to M2‐subtype macrophages showing anti‐inflammatory signatures (Figure 2A,B, Table **S3**)  Supporting Material  Click here for additional data file
Genes (15): GPRC5C, INO80D, BBS10, CSMD3, BRF2, ZNF540, PKP2, QSOX2, HTR7, TCFL5, BTBD3, ZGRF1, ZBP1, GINS2, INPP1

Column: CTM2-12-e885-s004.xlsx-Control_CSF_samples-Unnamed_49
Caption: of transitions from pro‐inflammatory monocytes to M2‐subtype macrophages showing anti‐inflammatory signatures (Figure 2A,B, Table **S3**)  Supporting Material  Click here for additional data file
Genes (21): NFE2L2, FTH1, CD83, SAT1, RHOC, H3-3B, VMO1, C1QC, TMEM70, CREBL2, PADI2, C1QB, DNAJC1, RAB20, CXCL16, SRGN, GPRC5C, A2M, POLR2B, LUC7L, TREM2

Column: CTM2-12-e885-s004.xlsx-Control_CSF_samples-Unnamed_56
Caption: of transitions from pro‐inflammatory monocytes to M2‐subtype macrophages showing anti‐inflammatory signatures (Figure 2A,B, Table **S3**)  Supporting Material  Click here for additional data file
Genes (159): NUAK1, FOLR2, OTUD1, MTSS1, SCARB2, EGR1, ARHGAP18, CDV3, COL5A1, C1QB, STAB1, SELENOP, PSAP, IL6ST, MT-CYB, ETV5, CXCL12, APOE, ADAP2, CLEC7A, TCF4, BCL6, ITGB5, MRC1, IER3, LGMN, IFITM3, RASGEF1B, C3AR1, EGR2, MAP3K8, NFKBIZ, EPS8, CXCL8, WSB1, NRP1, KLF6, SIGLEC1, SAT1, PAPSS2, TLE5, EGFL7, CD14, FCGBP, TTYH3, RB1, LYVE1, C1QC, SLCO2B1, TFRC, FSCN1, GAS6, MS4A7, CD163, TBC1D14, SLC1A3, VMP1, MMP14, CEBPB, HAMP, ANKH, SLC40A1, CCL3L3, NINJ1, PLTP, C1QA, SMPDL3A, MT-ND2, CD81, FAM91A1, MEF2C, CYBB, RBPJ, A2M, USP53, MS4A4A, MAF, CH25H, HSP90B1, ADGRG6, CCL4L2, TCF12, LILRB5, EDA, SPRY2, BTG2, PLXND1, DUSP1, FCHSD2, CCL3, F13A1, SCIN, TIMP2, CYFIP1, GASK1B, EPB41L3, NFKBID, MCL1, IVNS1ABP, ITSN1, FOS, ZEB2, IRS2, SPRED1, SRGAP2C, CCDC170, KLF2, SLC4A7, SERINC1, MT-ATP6, MT-CO3, DRAM1, SLC2A5, MARCO, MTUS1, EGR3, C5AR1, IER2, NR4A1, BHLHE41, YTHDC2, ENG, RHBDF2, ZFP36L1, BMP2K, SNX6, MKNK1, LCP2, ABCA1, CLTC, ZFHX3, RND3, TNFRSF1B, HBEGF, SDC3, MT-ND1, GOLGA4, RHOB, DDX3Y, DAB2, ETS2, NR4A2, CCL2, RNASE1, METRNL, GPR183, CCL8, HIF1A, MT-ND3, CTSB, CCL4, PMAIP1, APOC1, RGL1, CSF1R, GYPC, SCN1B, CD83, EPB41L2

Column: CTM2-12-e885-s004.xlsx-Control_CSF_samples-Unnamed_63
Caption: of transitions from pro‐inflammatory monocytes to M2‐subtype macrophages showing anti‐inflammatory signatures (Figure 2A,B, Table **S3**)  Supporting Material  Click here for additional data file
Genes (309): TWF2, SRP14, CKB, NDUFB9, RAB5C, ERGIC1, CREM, PSMA7, PRDX6, CD63, BTG3, HLA-G, SHMT1, DCXR, RAB20, HSPD1, PEPD, CMTM6, SMS, DDAH2, REXO2, DSTN, SWAP70, MAD2L2, CIAO2B, SELENOW, SRI, ITM2C, TOB1, NRBF2, ADORA3, CIB1, WIPI1, DNAJC8, NDUFV2, RGS1, PTGES3, MPC2, RNPS1, HAX1, UBXN4, WIPI2, C5AR1, SDC2, HEXB, EI24, CALM1, DNAJB6, STK17A, MESD, TMEM9B, C1QC, ITGAX, HLA-A, IFRD1, PPP1CA, EIF3J, C3, NANS, NRBP1, PSMD7, OAZ2, PIH1D1, HGSNAT, UBE2D3, ARID5B, SARAF, RTF2, YWHAE, C12orf75, SYNGR2, RAB34, ECHS1, DUSP4, ELF1, RNASET2, NUPR1, CYTIP, ATP6V0B, H3-3B, LILRB4, CYB5R3, PLAAT3, STX4, ZCCHC10, GLIPR2, TMEM59, MRPL47, CD83, VAPA, NICOL1, UBE2B, ARPC5L, UBE2A, GABARAPL2, CFL1, CD9, SRSF2, RRAGA, MYL6, RHOC, FABP5, COPS4, SEC11C, G0S2, C9orf78, OSTF1, MAP1LC3B, CD59, GRB2, CD68, RGS10, ENSA, LAPTM4A, CHCHD3, PSMD8, TMED9, OSER1, CAPG, MT1G, S100A11, SELENOS, SMARCB1, TBCB, MPC1, TSC22D1, B2M, GABARAPL1, CHMP4B, MIF, SELENOK, UBB, DNAJB9, UBE2I, GNG7, VDAC1, ARF1, LTAP1, ST6GALNAC6, RAD23A, LENG1, BCAS2, SLA, ARF4, C1orf54, NDUFC2, CD74, JUNB, H1-0, EIF5, AKR1B1, TERF2IP, TAGLN2, LITAF, PDCD6, SAP18, HPGDS, CXCR4, CACYBP, HNRNPF, PEBP1, KDELR2, SDCBP, SPP1, SNX3, LGMN, PHF20, LIMS1, GGA1, HES6, ARL5A, TPM4, RILPL2, CXCL16, SELENOM, ITGB1, UBC, LAGE3, STRAP, PSMB3, DNAJA1, APOC1, REL, TXNDC12, SRGN, ELP5, STX11, TNFRSF1B, SYAP1, ACSL1, SOD1, NECAP2, TMIGD3, SNRPB2, FCGR3A, CTSB, ANXA5, HERPUD1, ELOC, GSTO1, MTHFD2, SLC16A3, APOC2, RAB2A, ARID5A, PLAUR, MANF, GLUL, RGS12, SPRY1, ZFP36, NECTIN2, ARMCX3, NQO2, VBP1, H2AZ1, TRAPPC3, AKIRIN2, ATG101, SYTL3, CLPP, RHOA, MS4A7, BEX4, HTRA2, TREM1, VMO1, GNLY, RHEB, RAP1A, PDE4B, HSP90AA1, ATP1B3, MAP1LC3A, PAIP2, SBDS, CTSL, PDPN, RPS27L, IL7R, BEST1, PRMT1, NUCKS1, H2AC25, TMED2, SUMO2, HNRNPA0, MT2A, GPNMB, MYL12A, PSMC5, PSMB1, ISCU, ITM2B, CST7, APOE, OLR1, CAPZB, SAT1, ATP6V0E1, ARL6IP1, PRDX1, STMN1, MBP, BID, SERPINF1, YWHAB, ACOT9, CSNK1D, HMGN1, BIN1, NDUFA8, BAG1, MT1E, HMGB1, PRDX4, FPR1, UBE2F, S100A13, TREM2, HNRNPDL, TMEM208, MGST3, TPI1, NAB2, EIF1B, RO60, PADI2, BCAP31, YIPF3, TSG101, PITHD1, FLOT1, MT1X, RAMP1, THEMIS2, C1QB, DDIT4, SNRPB, TCEAL3, RTN4, RAD51C, RPA2, SOCS3, FTH1, AVPI1, ZPR1, MYL12B, PDIA3

Column: CTM2-12-e885-s006.xlsx-Table_S2-Table_S2_The_signature_genes_of_each_cell_cluster_in_CSF
Caption: We intended to characterise the signature genes of the monocyte and macrophage clusters (Table **S2**)  Supporting Material  Click here for additional data file
Genes (79): BANK1, CCND1, MZB1, TCL1A, FSCN1, DNASE1L3, SMIM5, XCL1, F13A1, FCGBP, WDFY4, DERL3, MS4A1, SMPD3, SUSD1, AXL, SLC15A4, SLC2A5, TPM2, PTPRS, MYBL2, GZMB, DUSP6, ZFAT, CCL2, IL3RA, CD1C, FOLR2, SELENOP, TSPAN13, CYP27A1, PPP1R14A, HAMP, SCT, PHACTR1, CD79A, S100B, NUPR1, XCR1, TNFRSF13C, MAP1A, A2M, LYVE1, CD1E, PLTP, BCL11A, GPR34, XCL2, KLRC1, CH25H, BATF3, GPAT3, LAMP5, LGALS2, CLEC9A, CLEC4C, MARCO, JCHAIN, FCER1A, RETN, ASGR1, FCN1, KLRF1, CD24, NIBAN3, AREG, GZMH, TRAF4, CCL3, C5AR1, LILRA4, IDH3A, VCAN, PTCRA, PLD4, SPIB, MAL, BLK, VMO1

Column: CTM2-12-e885-s006.xlsx-Table_S2-Unnamed_8
Caption: We intended to characterise the signature genes of the monocyte and macrophage clusters (Table **S2**)  Supporting Material  Click here for additional data file
Genes (40): ASGR1, MAL, NUPR1, BANK1, CD79A, PLTP, GZMH, HAMP, CD1E, F13A1, XCL1, FCER1A, XCL2, FCN1, CYP27A1, CH25H, LYVE1, VCAN, C5AR1, KLRF1, RETN, A2M, KLRC1, FOLR2, SLC2A5, SPIB, VMO1, GZMB, AXL, CD1C, GPAT3, FCGBP, MARCO, TNFRSF13C, GPR34, CCL2, CCL3, MS4A1, FSCN1, DUSP6
